Source: Rummagene, which extracts columns of genes from supplementary tables. Genes are given as human symbols even where the study used another organism, and not in the table's order.

Genes (5): ATP5PF, F10, F12, F2, F8
Column: 41564_2024_1742_MOESM6_ESM.xlsx-SAM_and_MTA_isotope_abundance-Unnamed_15

Paper: PMC11306105
